Gene lists read by software from the paper's tables and supplementary files (Rummagene). Names were converted to human gene symbols, whatever the organism studied; row order is not kept.

Genes (76): BCL11B, APOBEC3B, AFF4, BUB1B, ALDH2, ACVR1, AFF3, CAMTA1, AKT2, ATR, CARS1, ASXL1, BCL9, BCL11A, ABI1, ARHGEF12, BAX, AXIN1, B2M, CALR, BCL9L, ABL2, BLM, BTG2, BCL3, ATP1A1, BTG1, CACNA1D, ARID1A, BCL2, ACVR2A, BRIP1, AR, ARHGAP26, ATRX, ACSL3, AKT3, BRD4, AFF1, ASXL2, BRCA2, ARNT, AMER1, CANT1, ARHGAP35, AFDN, AKT1, BMPR1A, BTK, BCOR, BARD1, ACKR3, AXIN2, BCL10, ATF1, ARAF, BRAF, ALK, ASPSCR1, BCL6, BCORL1, BRD3, ARID1B, ATP2B3, BIRC3, ACSL6, APC, BCL7A, ARID2, BAP1, ATM, BCR, ABL1, CARD11, ATIC, BRCA1
Column: 13148_2025_1982_MOESM2_ESM.pdf-0-Unnamed_0

Genes (76): AFF3, BCL7A, ATIC, ARNT, ATP2B3, ACSL3, ARHGEF12, BCL11A, BCR, ATM, ATRX, ACKR3, ARHGAP26, BARD1, BIRC3, ASPM, BCL9L, AXIN1, ATF1, ATP1A1, BCL2, BAZ1A, AKT2, ALDH2, AMER1, BMPR1A, BCOR, AKAP9, ACVR1, AXIN2, ARHGEF10, ARHGAP35, BAP1, BMP5, ABL2, BRCA2, ANK1, ASXL1, AR, A1CF, BCL10, APC, ABI1, ASPSCR1, BIRC6, BCL3, BRAF, ARHGEF10L, AFF4, BRCA1, ACVR1B, ABL1, BCLAF1, ARID2, ATR, AKT1, BCL11B, ASXL2, BCL6, BCORL1, AFF1, ALK, ARHGAP5, ARID1A, AKT3, ARAF, BCL2L12, APOBEC3B, ARID1B, BLM, BCL9, AFDN, ACSL6, ACVR2A, BAX, B2M
Column: 13148_2025_1982_MOESM2_ESM.pdf-0-Unnamed_1

Genes (38): MEF2D, PDGFRB, TP53, PTK2B, NTRK2, RUNX1, PDGFRA, CRLF2, EPOR, FLT3, IL7R, TLX3, TAL1, JAK3, ZNF384, ETV6, MLLT10, FGFR3, SH2B3, NUP98, PAX5, JAK1, PBX1, FGFR1, CSF1R, ABL1, KMT2A, CDKN2A, BCR, NTRK3, TLX1, TCF7L1, NTRK1, JAK2, ABL2, FGFR2, TYK2, IKZF1
Column: 13148_2025_1982_MOESM2_ESM.pdf-0-Unnamed_2

Genes (76): HDAC7, JAK1, FBXW7, ORAI1, IL7R, ATRX, BCOR, MLLT10, ERG, NUP98, MED12, MYCN, PBX1, BCL2, EBF1, CREBBP, NOTCH1, ABL2, MYB, CDKN2B, ASXL2, DNMT3A, NTRK3, KRAS, EPOR, NRAS, KDM6A, AKT1, CRLF2, MEF2D, NCOR1, CDKN1B, MGA, LEF1, BTG1, IDH2, PAX5, KMT2D, EP300, KMT2A, CDKN2A, IDH1, KMT2C, IKZF3, ABL1, CNOT3, JAK3, NR3C1, LMO2, ARID5B, MYC, HLF, DDX3X, GNB1, CBL, DNM2, IGH, ETV6, GATA3, EZH2, ASXL1, CTCF, CSF1R, FLT3, BRAF, CCND3, JAK2, NF1, CXCR4, BCL11B, FGFR1, AFF1, BCORL1, IKZF1, BCR, CHD4
Column: 13148_2025_1982_MOESM2_ESM.pdf-0-Unnamed_3

Genes (76): FANCF, RPL18, RPL35A, RPL31, NBN, FANCL, MSH6, FANCA, NPM1, RAD51C, RPL26, FANCE, RFWD3, RPS7, ATM, GAB2, DDX41, MSH2, PALB2, CEBPA, ANKRD26, LIG4, NHP2, GATA2, RPS27A, IKZF1, GATA1, RPL15, ACD, MLH1, FANCI, BLM, RPL35, PARN, PTPRJ, FANCD2, ETV6, BRCA1, PAX5, ERCC6L2, RPS15, FANCG, RAD51, BRCA2, NOP10, RECQL4, EFL1, RPS19, RPS28, RPS29, FANCC, RPL11, RPL9, RPS24, NF1, RPS26, RPS27, RPL27, MYH9, DNAJC21, PTPN11, RPS10, BRIP1, RPS15A, FANCB, RTEL1, RPS17, MAD2L2, MBD4, DKC1, RPL5, ERCC4, RUNX1, POT1, PMS2, FANCM
Column: 13148_2025_1982_MOESM2_ESM.pdf-0-Unnamed_4

Genes (76): KMT2A, CSF3R, RB1, NSD1, ASXL2, ETV6, KDM6A, CREBBP, NOTCH1, DHX15, U2AF1, BCOR, HOXA10, MYH11, IDH2, DEK, LZTR1, EP300, KDM5A, PTPN11, MLLT3, BCORL1, HNRNPK, PHF6, NUP98, MPL, MGA, CCND2, IKZF1, CBFB, UBTF, IDH1, FLT3, EZH2, CBL, TET2, RUNX1, FEV, MRTFA, WT1, NPM1, KMT2D, RIT1, ZFP36L2, ZBTB7A, KRAS, KIT, SETD2, CCND1, CDKN1B, CEBPA, JAK3, RBM15, NRAS, CTCF, AFDN, ASXL1, MYC, SMC1A, ELL, GATA2, GATA1, TP53, FUS, NUP214, MLLT10, JAK2, MLLT1, GLIS2, CCND3, NF1, CBFA2T3, RAD21, RUNX1T1, SMC3, KMT2C
Column: 13148_2025_1982_MOESM2_ESM.pdf-0-Unnamed_5

Genes (78): CUL3, CRLF2, CTCF, CREB1, CSF3R, DDX5, DEK, CTNNB1, CCND1, CEBPA, CBL, CCNE1, CRTC3, CNBP, CCND3, CHIC2, DDB2, CIITA, DNM2, CCND2, CDKN2A, CD79B, DDIT3, CNTRL, CD79A, CDX2, CREBBP, CDKN1B, CBFB, DDX3X, CD74, CHD2, CLP1, CDK4, DCTN1, CLTC, CUX1, DICER1, DDR2, DNAJB1, CDKN1A, CBFA2T3, CEP43, CDH11, CD28, CSF1R, CD274, CIC, DDX6, CBLB, CHCHD7, CLIP1, CRTC1, CBLC, CDH1, CXCR4, CCNB1IP1, CHEK2, COL2A1, ECT2L, CREB3L1, CLTCL1, CREB3L2, CYLD, DDX10, CYSLTR2, CNOT3, CHD4, CCDC6, CDK6, CDKN2C, CDK12, DNMT3A, DROSHA, COL1A1, CDC73, EBF1, DAXX
Column: 13148_2025_1982_MOESM2_ESM.pdf-1-CASP8

Genes (78): CDH17, CREBBP, CD209, CEBPA, CHEK2, CDK4, CD79B, CREB3L2, CARD11, CDH11, COX6C, CACNA1D, BTG2, CLTC, BRD4, CDH1, CANT1, BRIP1, BTK, CIITA, CNTNAP2, COL2A1, CHD4, CHCHD7, BTG1, CCR7, CD28, CNTRL, PIERCE2, CLTCL1, CALR, BUB1B, CHD2, CDKN2A, CCND3, COL3A1, CD74, CNBD1, CLIP1, CREB3L1, CCNB1IP1, CDK12, CDKN1B, CNOT3, CHST11, COL1A1, CBL, CARS1, CCDC6, CCNE1, CIC, CDC73, CDX2, CBFB, CCND2, CDKN1A, CBLC, CAMTA1, CASP8, CD79A, CDK6, CEP89, CPEB3, CDH10, CHIC2, CNBP, CLP1, CBLB, CRLF2, CREB1, CBFA2T3, CCND1, CD274, CCNC, CASP3, CDKN2C, CASP9, CCR4
Column: 13148_2025_1982_MOESM2_ESM.pdf-1-BRD3

Genes (32): ZFR2, SORCS1, ZFHX4, TP53BP1, SPTBN5, WT1, EGFR, SERPINA1, USP9X, OVGP1, ZFP36L2, WTIP, ITSN1, SLC5A1, SLC6A18, OPN5, NOS1, NOTUM, FAT1, HCN4, ZNF217, FREM2, USP7, KLF9, DNAH5, USH2A, SLC25A33, MDGA2, PHIP, LRFN2, ZEB2, UBA2
Column: 13148_2025_1982_MOESM2_ESM.pdf-1-TSPYL2

Genes (77): PHF6, ARL8B, RUNX1, CLTC, DENND4A, AFF3, STAT5B, TLX1, RPL22, PIK3CA, CDK6, AMN1, ZEB2, WT1, ARNT, ACTB, SH2B3, SUZ12, AUTS2, ARID2, BCL9, ACVR2A, ZNF384, CEBPB, RPL10, DDX6, ZNF217, TBL1XR1, CEBPA, AMPH, ATM, ATF7IP, ARMC2, ADD3, PTPN11, ATP10A, SETD2, ABI1, PIK3CD, CMTM1, PTEN, TAL1, UBA2, SMARCA4, BTLA, BAZ1A, RB1, RPL5, ARID1A, USP7, TRG, ACIN1, TP53, CSF3R, TLX3, ARPP21, PIK3R1, TCF7L1, ZFP36L2, CBFA2T2, CKLF, B3GALT4, TSPYL2, BCL6, CEBPD, AFF4, DACH1, B2M, DHX15, CD200, CHD2, AFDN, USP9X, DHX9, BRD9, CBFA2T3, TARP
Column: 13148_2025_1982_MOESM2_ESM.pdf-1-PDGFRB

Genes (15): TINF2, SBDS, TYK2, TP53, WAS, UBE2T, SRP72, SH2B3, TET2, XRCC2, SAMD9L, WRAP53, TERT, SLX4, TSR2
Column: 13148_2025_1982_MOESM2_ESM.pdf-1-SAMD9

Genes (65): CDKN1C, RARA, PML, CHEK2, KLF4, ACIN1, CCDC28A, SUZ12, ERG, SMARCB1, PHIP, PIK3R1, WNK1, CSF1R, DNMT3A, USP42, SPI1, HOXD13, EWSR1, EED, SRCAP, GIGYF2, ZRSR2, SRSF2, STAG2, CDK6, HNRNPH1, DDX3X, DNM2, SEPTIN6, BRAF, SOS1, RAP1GDS1, MLLT6, BCL11B, NCOR1, TEP1, STAT5B, MECOM, MYB, ARID1A, HOXA11, ATRX, HOXA7, FLCN, PIK3CA, HAUS1, MYCN, SF3B1, ATF7IP, HRAS, HDAC7, CBFA2T2, HOXD10, MLLT11, JAK1, USP9X, CHD4, PICALM, TCF3, ADAMTS7, FBXW7, H3-3A, KAT6A, GNB1
Column: 13148_2025_1982_MOESM2_ESM.pdf-1-ZNF687

Genes (78): ETV5, FLCN, EGFR, ERBB2, ERBB4, FGFR1, FUBP1, EPS15, ELN, FCRL4, ELL, GLI1, FNBP1, ETNK1, FAT1, ELK4, FBXO11, EIF1AX, EWSR1, GATA1, FANCC, FGFR4, FANCE, FLT3, GATA2, EML4, ERCC4, FSTL3, FANCD2, ERCC2, EIF3E, FAS, FHIT, ESR1, ELF4, FGFR3, GAS7, FOXA1, ERBB3, FOXO3, EPHA7, FOXL2, FAT4, EZR, GMPS, EPHA3, FANCA, GNA11, EPAS1, FUS, FOXO4, FLI1, FES, FLT4, EXT2, ETV4, ERC1, FBXW7, FANCG, ERCC5, ERG, EXT1, GATA3, FGFR2, ELF3, FH, ERCC3, ETV1, FIP1L1, FANCF, FEV, FOXO1, EP300, EIF4A2, FCGR2B, FOXP1, EZH2, ETV6
Column: 13148_2025_1982_MOESM2_ESM.pdf-2-EED

Genes (78): EGFR, ETV6, DAXX, EIF4A2, DDX5, ESR1, EIF1AX, ERCC3, CYP2C8, EZR, ETV4, DNMT3A, CYLD, DGCR8, DEK, DROSHA, EML4, DCC, CTNNA1, CXCR4, ERG, DICER1, DNM2, CYSLTR2, ELF3, CTNNB1, EZH2, DDR2, CTNND1, ERBB3, DDB2, ERCC5, EPAS1, CRTC1, ECT2L, ERC1, ERCC2, FAM135B, EWSR1, FADD, DCTN1, EP300, CSF1R, EIF3E, CUX1, FAM131B, ERBB2, CTNNA2, EPHA3, EBF1, ELK4, DCAF12L2, ETV1, ELL, CTCF, CSMD3, EED, ETV5, CRTC3, EXT1, EPS15, DDX3X, ERCC4, ETNK1, ELF4, DNAJB1, ELN, FANCA, CUL3, EPHA7, DDX6, DDX10, FAM47C, CSF3R, ERBB4, EXT2, DDIT3, CTNND2
Column: 13148_2025_1982_MOESM2_ESM.pdf-2-CRNKL1

Genes (77): H2BC3, H3C2, H4C3, H2BC4, GRHL1, H2AC11, H4C5, H2BC5, H4C1, H3C10, GOPC, DOT1L, H2AC15, H1-2, GNPAT, DMD, H2AC14, H1-5, GNB2, FUS, H2AC8, H2BC9, H1-6, H3C3, H3C1, ELF1, H2AC13, H3C6, EVX1, H3C7, H2AC12, GAB1, ERC1, H2BC13, BICRAL, H3C4, H2BC15, H2AC6, H2AC17, H2BC12, EWSR1, FLNB, FOXO1, H4C4, H3C12, H2BC7, H2BC11, FOXJ3, H3-3A, GATA2, H2BC17, FLI1, H2BC14, H1-4, H2AC16, ELL, FHIT, GPN3, FBRSL1, H3C8, H2AC4, H2BC10, EPS15, ECT2L, H4C2, H1-1, H1-3, EED, GIGYF2, H2AC7, FOXO3, H2BC6, FBXO28, H3C11, H2BC8, ELN, EDEM1
Column: 13148_2025_1982_MOESM2_ESM.pdf-2-DIO2

Genes (72): PSPC1, MCM9, PIK3AP1, NKX2-1, IKZF2, H4C7, MSH6, P2RY8, RANBP2, H4C12, PCM1, NCOR2, HNRNPUL1, INO80D, MYO18B, NR3C2, H4C11, PDE4B, H4C13, IGK, NAP1L1, KDM5C, NIPBL, MTOR, LCAT, HOXA10, INO80, RIT1, LCOR, PBX3, MKKS, NUTM1, MAP3K4, NCOA5, RAG2, AFDN, MLLT6, RASSF3, IRF1, MEF2C, LZTR1, H4C9, PTPN2, PAG1, NUP214, LETM1, PTPRC, RAP1GDS1, NSD2, MBNL1, KIAA1958, IL2RB, H4C8, MAP3K2, MAPT, MECOM, LYL1, HMGB1, PCNT, PARP8, RCSD1, LMO1, LEMD3, MLLT1, NOL4L, RAD21, PDS5B, KLF4, MYH9, MLLT3, MLLT11, RAG1
Column: 13148_2025_1982_MOESM2_ESM.pdf-3-H4C6

Genes (61): MYCL, MN1, NAB2, MLLT1, MYOD1, MSI2, MEN1, MDM4, MLH1, MALT1, MSH6, MAPK1, LMO1, LYL1, LIFR, MECOM, MET, LRP1B, LMNA, MLLT3, MYC, MAP3K13, MAP2K4, MAML2, LEF1, LZTR1, MRTFA, MYD88, NACA, MNX1, MAFB, LMO2, MDM2, MTOR, MAX, MUC1, MAP2K1, MYH11, MLLT6, MLF1, MUTYH, LYN, MAP3K1, MLLT11, MYB, MYO5A, MTCP1, LCP1, MED12, MLLT10, MITF, MAP2K2, MYH9, LPP, MYCN, MSN, LRIG3, MPL, MSH2, NBN, MAF
Column: 13148_2025_1982_MOESM2_ESM.pdf-4-LCK

Genes (62): KAT6B, IDH1, IRS4, IGH, ID3, LARP4B, ITGAV, IGF2BP2, KDM6A, LCK, HOXC11, JAZF1, KMT2D, KIT, ITK, JAK2, KIAA1549, JAK3, HOXD11, HSP90AA1, HSP90AB1, LATS1, IL2, JUN, KMT2C, IL21R, KLK2, KAT7, JAK1, KDM5A, IRF4, KAT6A, LEPROTL1, LATS2, IL7R, KDR, HOXD13, KLF6, KDSR, IKZF1, IDH2, KMT2A, IKZF3, KTN1, KLF4, IL6ST, KNL1, IKBKB, IGK, ISX, LASP1, HRAS, LEF1, LCP1, IGL, KEAP1, KIF5B, KDM5C, KNSTRN, HOXC13, KCNJ5, KRAS
Column: 13148_2025_1982_MOESM2_ESM.pdf-4-HOXA9

Genes (60): TSC1, SLX4IP, TSC22D1, SAE1, ZNF292, STMN1, ZMIZ1, SS18, VPREB1, SSBP2, TRB, ZMYM2, STAG2, RPL11, USP1, SERP2, ZNF276, SMC3, SRRM1, SRSF3, SENP1, STRN3, ZC3HAV1, XPO1, U2AF1, TRAF3IP2, TAL2, ZNF260, ZNF521, SLC30A7, ZBTB7A, SNX2, UBE2A, TAF15, SATB1, ZBTB16, TCF12, SQSTM1, SMARCA2, SET, TCF7L2, YWHAQ, SF3B1, UBE2D3, TTLL6, WAC, SNRNP70, SESN1, STIL, UHRF1, TRRAP, ZNF362, TCF7, TRA, TOX, ZCCHC7, UBE2I, SETD1B, TSC2, SPI1
Column: 13148_2025_1982_MOESM2_ESM.pdf-4-ROS1

Genes (71): ETF1, FGF14, DCUN1D1, EPHB4, DKK2, EZH1, FLT1, FBXO31, FANCM, DKK1, FBXW2, ETAA1, EGR1, EIF2B1, FURIN, DTX1, ERRFI1, DKK4, FGF4, DDR1, ERCC1, DDX41, DOT1L, FYN, FANCL, FGF3, FGF6, FOXF1, FGF2, EXOSC6, E2F3, DAZAP1, DPYD, FSTL1, FGF10, EMSY, FGF23, DKK3, DUSP2, DUSP4, EIF4E, ECSIT, EPHA5, DIS3, DDX4, ETS1, EPCAM, FOXN4, FZR1, EPOR, ESCO2, FLYWCH1, EGFL7, DUSP9, DUSP22, GAB2, FGF5, FRS2, ELP2, FGF1, EP400, ELOC, FGF12, DNMT3B, EPHB1, FAF1, FGF19, FOLH1, EZHIP, GAB1, DNMT1
Column: 13148_2025_1982_MOESM2_ESM.pdf-5-CYP19A1

Genes (36): ZNF479, TSC2, ZNF331, U2AF1, YWHAE, WRN, USP44, ZMYM3, ZNF521, WIF1, VAV1, USP9X, XPC, USP8, TSHR, ZBTB16, WWTR1, ZNF429, WAS, ZNRF3, WDCP, ZEB1, ZNF384, ZRSR2, TSC1, WT1, ZCCHC8, WNK2, ZMYM2, USP6, UBR5, XPO1, VHL, VTI1A, ZFHX3, XPA
Column: 13148_2025_1982_MOESM2_ESM.pdf-5-TRRAP

Genes (72): H3C8, INPP4B, IFNAR1, H2AC16, HTATIP2, H3C6, HFE, HLA-A, H1-2, H2BC8, HDAC7, HOXA3, HDAC2, IFNGR1, H3-5, HSD17B2, H2AC17, H4C6, H2BC11, IGF1R, H3C11, HGF, HDAC4, H3C4, H2AC6, HSD3B1, H1-5, H3C15, INPPL1, H3C10, H3C1, IKZF2, H3C3, ID1, HLA-C, IGF2, H2BC5, IL3, GSK3B, ICOSLG, H3C7, H3C14, GTSE1, H1-3, H2BC12, H3-4, INSR, INPP4A, H3C12, IKBKE, GREM1, HOXB13, GNA13, H3C13, HDAC1, ING1, GPS2, GNA12, HLA-B, INPP5D, GNB1, INHBA, IL10, HNF1B, H1-4, INHA, H2BC4, GTF2I, IGF1, H2AC11, HIRA, H2BC17
Column: 13148_2025_1982_MOESM2_ESM.pdf-6-GID4

Genes (64): NUP93, KMT5A, MCL1, KLF5, MS4A1, KLHL6, MERTK, LRRK2, NTRK2, MEF2B, MST1R, MAGED1, NKX2-1, MPEG1, MAL2, MYBL1, KSR2, LRP6, MAP3K21, LGR5, MST1, NHERF1, NFE2, NOD1, MBD4, MRE11, NKX3-1, MKNK1, MAP4K4, LTK, NCSTN, MGA, MBD6, MAPK3, NOTCH4, MDC1, LRP5, KLF3, MSH3, NFKBIA, MAP3K14, NCOA3, MSI1, MEF2C, MYO18A, MAP3K6, NADK, MTAP, MGAM, MAD2L2, MAP3K7, MLH3, MIB1, NOTCH3, NUF2, MKI67, NEGR1, MOB3B, LTB, MAPKAP1, MEF2D, NQO1, KMT2B, MIDEAS
Column: 13148_2025_1982_MOESM2_ESM.pdf-7-KLF2

Genes (52): PIK3C3, PLK2, PTPN1, PPP2R2A, PIGA, PTPN14, PIK3C2G, PIK3CD, PC, PIK3C2B, PHF19, PTPN2, PRKN, PTK7, PRSS1, PPP4R2, PIK3R2, PUM1, PGR, PRKDC, PARP2, PRKD1, PCSK7, POU3F4, PIK3R3, PRKCI, PDCD1, PDCD11, PPP1CB, PHLPP2, PLCG2, PDS5B, PIK3CG, PDPK1, POU2F2, PNRC1, PDK1, PASK, PTPRS, PARP3, PCLO, PRPF8, PHF1, PTP4A1, PHLPP1, PGBD5, PTPRO, PMAIP1, PRDM14, PSMB2, POU3F2, PRSS8
Column: 13148_2025_1982_MOESM2_ESM.pdf-8-PARP1

Genes (76): TLE1, SMC3, SEC31A, SEPTIN6, RTEL1, SESN3, SPRED1, SMARCA1, SESN1, TET3, TLE3, TAP1, SEPTIN5, SERPINB4, TAF1, SAMHD1, STAT5A, SESN2, TLL2, SH2D1A, SETD7, SF3B2, TIGAR, SCG5, SOX17, SFRP1, SNCAIP, SERPINB3, TEK, SMARCA2, SZT2, SQSTM1, SETD1A, TANK, SP140, STK40, WHR1, RUNX2, SHOC2, RRAS, RRAGC, TLE4, S1PR2, TAP2, SERP2, STAT4, RRAS2, TGFBR1, TCL1B, SOX10, SETD3, SOX9, TLE2, SOCS2, SMG1, SHQ1, SMYD3, SETDB2, STAT1, TIPARP, SOS1, SPRTN, SEPTIN9, SRP72, STAT2, SLX4, SLIT2, SLC1A2, RYBP, SETD6, SETD4, SOCS3, SFRP2, RXRA, SLFN11, SETD5
Column: 13148_2025_1982_MOESM2_ESM.pdf-9-RPTOR

Genes (32): TYK2, ZNF217, VTCN1, YPEL5, XRCC1, TRIP13, XIAP, YY1AP1, TRAF5, TRIB3, XRCC2, ZNF703, UBE2A, U2AF2, ZNF750, TUSC3, TTL, VAV2, VEGFA, UPF1, WWP1, TRG, ZBTB7A, ZBTB20, YY1, ZFP36L2, ZFP36L1, TYRO3, ZNF24, YAP1, YES1, WDR90
Column: 13148_2025_1982_MOESM2_ESM.pdf-10-TRAF3

Genes (60): DPP10, LIN28B, PTPRE, BLCAP, SLC67A1, QKI, RAD54B, SCAND3, GET1, GLI2, MEST, BANP, HSPA1L, BNC2, INPP5F, CHD2, FNDC3B, PEX14, IRX2, GRB10, NTNG2, NECAB3, FAM20C, PTPN14, MGMT, NTM, KCNQ1, CACNA1A, ANO1, SHANK2, SORCS1, ANKRD2, FARS2, ADAP1, SDF4, ATP10A, PMM2, SDHAF1, PEG10, PEG3, GALNT9, ERO1B, CRYBG1, NLRP2, IGF1R, INS-IGF2, DLGAP2, CHRNE, SFRP2, PTPN9, FGFR2, CPA4, ESRRB, L3MBTL1, POTEA, ADARB2, FBRSL1, PRSS16, CELF4, SGCE
Column: 13148_2025_1982_MOESM3_ESM.pdf-0-GNAS

Paper: PMC12542189
